Paper: PMC11701365
Gene lists read by software from the paper's tables and supplementary files (Rummagene). Names were converted to human gene symbols, whatever the organism studied; row order is not kept.

Column: ANIE-64-e202408704-s001.pdf-0-S3
Genes (5): RPS5, RPS13, RPS20, RPS16, RPS17
